Paper: PMC8661833 (part 3 of 4)
Source: Rummagene, which extracts columns of genes from supplementary tables. Genes are given as human symbols even where the study used another organism, and not in the table's order.

Column: 439_2021_2397_MOESM16_ESM.xlsx-table-Unnamed_64
Caption: Supplementary file16 (XLSX 680 kb)
Genes (77): SMG6 ASIC1 PTGER2 SPAG6 C8A PPP1R2C CYLC2 CCDC181 CATSPERH SMAP1 KCNB1 PRDM2 TBXAS1 ANXA9 AHNAK MXRA5 ZNF804A MYH6 KMT2D SPAM1 NCR2 PLG TMPRSS15 FGG ABCB8 LITAF INPP5D LAMA4 SFXN3 LRRC17 KLHL35 GPC1 ADGRG2 FIG4 ATRNL1 FOXN1 NEDD4 PLA2G7 PDE9A ADAMTS2 FABP6 CHRNA3 CACNA1E NKX2-2 SPOCK1 PTPN12 PLIN2 MYH8 ELK1 ABCD1 MMP24 GFER LIMCH1 IL2RB MAGEA12 STON1 ADAM11 SSX5 MUC7 MMP9 SEC14L2 DNAH7 TMEM151B HMX1 DGCR6L CAPNS1 HOXC4 DIS3 KTN1 ZNF169 TG ADAM19 PTK7 GNAL CACNA1S TLR5 GAS2L1

Column: 439_2021_2397_MOESM16_ESM.xlsx-table-Unnamed_68
Caption: Supplementary file16 (XLSX 680 kb)
Genes (77): DYRK3 CCR7 IFI35 OBSL1 NCR2 TNIP1 NR4A3 DSG1 SFRP4 SPP1 LTK PASK RIPOR2 CFH PIK3R3 DUSP1 MRPL28 IL7R MAGEA11 ADARB1 MAGEC1 AIM2 RAPGEF2 ALOX15B POLA2 BCL2A1 TUSC3 LY75 MAGEA10 BCL9 KRT16 SOD2 ZHX2 GLDC TRIM25 DCX E2F5 AHSG CD200 CEP135 TRIM9 FANCI BNIP3 MT1A ATRX RFTN1 TRIP10 DUSP5 ZNF75D EML2 GBE1 PWP1 CD83 COL9A2 THSD7A ACKR3 MATN2 IFITM3 CCIN CDKN1B CNKSR2 LIPF CTSB CETN1 SYCP1 KDM6A HLX CAD RRAGB TSPYL2 APBA3 CHD3 SYN1 ZNF518A PSMA6 IFI44L CHST2

Column: 439_2021_2397_MOESM16_ESM.xlsx-table-Unnamed_72
Caption: Supplementary file16 (XLSX 680 kb)
Genes (61): MUC5B PEG10 DOT1L ASMTL PADI2 BTN3A1 NUP133 APOBEC3F GLRA2 SLC35A2 FKTN BUB1B TSC22D3 PLS3 CTRB2 RBMX2 DLEC1 KIAA0753 PEMT GPR15 NFE2L3 RIN2 DNAH17 KTN1 PTPRN2 IQSEC2 RHBDD3 ARHGAP5 MFN2 COMT ZNF41 ZNF142 NAP1L3 SPAG1 PLCH1 SPINK4 PLXND1 DUSP1 GAPVD1 CAPN15 HERC4 CST5 PIAS4 USP34 FUT1 LMO2 IL13RA1 RLIG1 GNRH2 MCAT ARR3 PTPRCAP ATXN3 GUCY2D DCBLD2 APOBEC3B EBP COQ2 FMO5 GOLIM4 IRAK3

Column: 439_2021_2397_MOESM16_ESM.xlsx-table-Unnamed_76
Caption: Supplementary file16 (XLSX 680 kb)
Genes (72): USP28 SGSH GPAA1 KANSL3 NGLY1 ITGA7 GBA3 B3GNT5 VEGFB NPC1 CNOT2 UPF3B LAMB3 ZNF267 POFUT4 TXNDC11 CHD9 STAT4 CEP95 SLC15A4 PDCD4 DGKA HDHD5 P4HB ADAMTS20 CTNNAL1 FBXL13 INSIG1 ARHGDIA ATG12 TMA16 UBAP2 SULF2 RALGAPA1 ITCH CIDEC GUK1 TAF9B ZNF277 TNFRSF1B SETD5 TGM3 PDE4D HSD17B4 NSMCE2 RREB1 FKBP15 FNDC3A ACP6 ZHX2 FBXO34 SIGLEC15 SLC43A3 SLC25A26 PIK3C2B MEA1 ATP6V1F GALNT9 TBC1D2 NFKBIE TBC1D22A NUP58 ICAM1 HPS5 P2RX4 HCAR3 SH3BP5 KMT2E ASCC1 CCDC107 SPAG9 ZNF292

Column: 439_2021_2397_MOESM16_ESM.xlsx-table-Unnamed_80
Caption: Supplementary file16 (XLSX 680 kb)
Genes (72): MED15 HERC5 WDHD1 IFITM3 ST3GAL5 SBF1 CHST12 SCAF11 USP18 OAS3 USP1 NCOA3 SON RHBDD3 AKAP1 ISG15 GPATCH8 NUP62 PARP12 TMEM255A IFI44L RFWD3 COIL UBE2L6 PML JUP EIF4G1 ADAR ABL1 MAP4 DCAF15 TGS1 TAF1B STIL ZWILCH SMG7 POM121 IFI16 GART PABPN1 EIF5B IFIH1 AP3D1 HMMR RTP4 DDX60 BPTF SPATS2L SETX RPL28 TRIM22 IFI44 IL12RB1 XAF1 IFI35 GMIP TRANK1 SP110 CEP290 C2CD3 HEG1 SIGLEC1 PRR5 ZBP1 ZNF609 SPDL1 REC8 ESF1 KMT2A IFITM2 OAS1 PHACTR2

Column: 439_2021_2397_MOESM16_ESM.xlsx-table-Unnamed_84
Caption: Supplementary file16 (XLSX 680 kb)
Genes (87): PERP GATA1 MYRF PTCH1 RGS16 FKBP10 MKI67 GRM8 STRA6 ERCC5 DOCK7 TG DPP7 ART1 HAO2 FLNA GPD2 VNN1 GPM6B PRDM1 ATP5MF OSMR WFS1 BLK HMGA2 GZMB TBL1X TLN1 PTPRJ ADAM7 FLT3 ATP5IF1 PLA2R1 TLR7 WNK2 SCN7A PLOD3 SPMAP2 DLG3 PAWR CUBN EOMES SLC3A1 GCM2 SLX9 SGO1 ZNF292 CCRL2 ETV1 CTSE LAMC1 BTK NEFH SELP KHK ALOXE3 KCNU1 LITAF LY75 HSD3B7 CD22 IFIH1 KRT27 CFHR2 CFH SLC27A4 HSPA4L TMEM266 SPOCK1 WIZ MCAM ELK1 PRR15 BCL2L11 CSF1 ALCAM WDR55 AHR AARD ADGRG1 NAT2 MFHAS1 EPCAM TCF7L1 CEP250 ACKR3 SFRP2

Column: 439_2021_2397_MOESM16_ESM.xlsx-table-Unnamed_88
Caption: Supplementary file16 (XLSX 680 kb)
Genes (82): CARMIL1 EHD2 ATRNL1 CRAT FUT4 LCA5L SUSD1 PBXIP1 SMCHD1 S1PR4 LIFR CD36 TG SPP1 PALM MYO7A MAN1C1 RNF144A PSTPIP1 ATP6AP1 CSPG4 MYH9 PXDC1 GSN CD93 ARSB MAN2B1 NAV2 TREML2 ART4 DGKA ABCG2 PHLPP1 SMAP1 PRNP MGST2 MYO1H OAS1 PNPLA7 CAT SEC16B OAS3 SLC16A9 TBC1D14 BCL2L11 ACP5 L3MBTL3 CHD3 ATXN1 CARD6 TNRC18 UBR2 ATOSA PLCD3 DNAJB11 STAT4 SELENOP SLCO4A1 IL10RA TRIM25 SDC4 IFNAR2 CFP ATXN2 LY6D ARHGEF15 STK40 ST3GAL6 SLC44A2 AP3D1 ADAMTSL1 PATJ PLEKHA1 FNIP2 HSD17B11 ADAP1 COL15A1 KCTD3 L1CAM KMO NID1 PIK3CG

Column: 439_2021_2397_MOESM16_ESM.xlsx-table-Unnamed_92
Caption: Supplementary file16 (XLSX 680 kb)
Genes (63): DDX60L UPB1 IRAK1 LRRC4C PNMA8B SCML1 EAF1 CFAP46 CARD6 BTN3A1 NLRC3 PLAUR RNF149 BCL2A1 HSPA4L CCDC180 DUSP5 KLHL10 PARP14 KL DNAJB11 NECTIN3 APOL1 UBE2L6 SIPA1L1 MYO1E RTP4 GBP4 NXT2 PCDHB6 VPS9D1 FAM161A HELZ2 PNP NDUFA10 PLEKHN1 TMEM87A CSF2 IL12RB1 ZNF276 IQGAP2 SLC5A9 STARD8 TNFRSF10A C12orf42 DYNC1H1 C21orf91 STAT2 BTN3A2 NLRC5 CEP290 HCAR3 SAMD9L MYOF CALHM6 GPR174 LCN12 SLC39A11 EPSTI1 SECTM1 SP140L TSPYL1 ERAP2

Column: 439_2021_2397_MOESM16_ESM.xlsx-table-Unnamed_96
Caption: Supplementary file16 (XLSX 680 kb)
Genes (75): RIBC1 REC8 SCUBE3 ZNF106 TIGD4 PARP4 POU6F2 UCN3 OR52E8 ZBED5 SH3TC2 SFTPD TOP1MT PDZD7 RHBDF2 RAB3GAP1 P2RX3 PLBD1 SLC25A45 PNLIPRP3 TLR5 SMTNL2 SATB1 PLCL2 TDRD12 ZNF91 SCN7A SUSD2 PWWP2A SNX19 ZNF749 PRKAG2 PIK3C2B OR52A1 RP1 RELT ZNF648 PDHA2 ZNF714 TGFBI TKT ZNF527 PPIF TSEN2 TAS2R60 USP20 MAP3K19 OR1L1 SLC35G5 OXNAD1 OR11H6 ZNF808 SPATS2 ZNF841 TBXAS1 SETDB2 OR4K5 SLC45A4 SIRT3 SLC26A8 SPOCD1 SUV39H1 PSG3 PPP1R13B TMEM81 SUN2 VWF PNCK USP42 ZSCAN12 SETD5 SMC4 SEPTIN14 SCN1A TACSTD2

Column: 439_2021_2397_MOESM16_ESM.xlsx-table-Unnamed_100
Caption: Supplementary file16 (XLSX 680 kb)
Genes (99): CELSR1 COQ2 DLEC1 CFAP184 DLC1 CCER1 EMILIN1 RIPOR2 ATIC ANKRD18A CD200R1 ACTMAP EFHD1 DHX58 ANKRD30B APOA4 ART4 AMACR DSG1 COL13A1 CYP4F3 EVPL COL9A2 DAG1 TRABD2A AMER2 BTNL9 COL16A1 SUPT20H ANKK1 BOC ADAMTS17 CD226 CALHM6 FAM9A BRSK2 ATP6V1F DDX51 DGKK CDC14A ATP10A DMGDH CDH12 EVC2 EFCC1 TEKTIP1 DLGAP3 MIA2 ARL13A ANXA10 METTL24 GARIN3 ADGRB3 CNGA2 CTCFL CHD5 DLG1 EFS BHLHA9 CCDC178 EDA CTSF AMER1 COL20A1 DMXL1 FA2H SPATA6L BMAL2 AKAP12 COL4A2 DNAJC1 CWF19L1 C1QTNF8 SHLD1 MCEMP1 CBFA2T3 ANKRD42 ALKBH8 ADH1B DRD4 CYP39A1 ETV5 CTSB CTSD ALG13 CPNE3 ATF7IP2 AANAT ALDH16A1 SAXO2 ASPRV1 ALS2CL ENPP6 ASIC4 AHI1 ARMCX1 BAHCC1 AMTN CYP1B1

Column: 439_2021_2397_MOESM16_ESM.xlsx-table-Unnamed_104
Caption: Supplementary file16 (XLSX 680 kb)
Genes (94): UTRN SYCP1 EXOC3L1 MAEL NEK4 ZC3H6 CPA3 OPALIN FBXW5 CD36 UACA FAM110C SPATA6L POLA1 MROH1 ITGB4 ODF4 VNN1 PLEKHA6 LANCL2 PLEKHG5 RNF123 SPG7 MAPK8IP3 DENND4B PCDH20 TEX36 PARPBP ERC1 MIIP TAF6 NPHP3 NUSAP1 PDE3A ZFP36L2 SACS NUP210 RASAL3 DNAAF9 SATL1 RAPGEF5 STOX1 NISCH KATNB1 WDR62 SNRNP200 MATN2 SSH3 TOR1AIP1 ZFHX3 FAM193A LONRF2 ADNP2 RAD51AP1 MRC2 PLEC IQSEC2 SOX1 PYGB DZANK1 HSD17B3 PTPRG CECR2 FAM81B GLRA2 NCKAP5 FAM110A DHX35 ANKRD35 ZNF600 MRI1 TMEM132C APOBEC4 IL22RA2 ANKDD1B USP9X CCNL2 SGPP2 CHID1 ZDHHC15 AHSG ZNF516 ZMAT1 MAML1 EML4 FCHO1 PHLPP2 BPIFB2 ADAM28 PLPP6 TBC1D10B ZNF598 CATSPERZ PCDHB2

Column: 439_2021_2397_MOESM16_ESM.xlsx-table-Unnamed_108
Caption: Supplementary file16 (XLSX 680 kb)
Genes (80): CAMTA1 FLVCR2 NPFFR2 ARHGAP31 IL12RB2 LRIG1 MPDZ ULK1 ARHGEF12 TSHR PYHIN1 PHACTR2 SLFN12L RDH10 IL12RB1 TNIP3 WSB2 TNFRSF1B SH3TC1 GBF1 KIF1C TRANK1 LLGL2 DLG3 SYNE1 RHBDF2 SH2D2A TSPAN18 NFATC2 EIF3A ZEB2 ACE QTMAN LUZP1 MYO1F NLRP3 PIEZO1 RFTN1 TSEN54 MAP2K3 DNAJC1 PLEKHD1 MAP3K1 SLFN11 WEE1 TTYH2 ATXN1 FUCA2 ZNF487 OGDH AUTS2 MPZL3 PLXND1 APOBEC3F CDHR3 LRP8 ITPR3 AHNAK ALCAM UST MAPKAPK2 HECTD3 CEP97 MICAL3 RTL5 MYO1C SLAMF1 PPP4R1 NIPAL2 PI4K2A GLB1 CACNB2 IL2RB SH2B3 CD99 ZNF335 AIM2 ACOT9 SYTL3 IGSF9B

Column: 439_2021_2397_MOESM16_ESM.xlsx-table-Unnamed_112
Caption: Supplementary file16 (XLSX 680 kb)
Genes (76): SRPRA GABRA3 CLEC4A TRAF3IP2 NAAA TENM4 MAP3K6 EPB41L1 DENND2A TPCN2 MRGPRE P3H2 LARP4 IER5L YY1 ATP6V0A2 GFRA2 B3GLCT DNAAF5 TSPAN7 ERCC6 IFNAR2 KBTBD12 SLC7A11 TANC2 SRP72 COL4A4 GCC1 ANXA9 EIF5B BCAR3 PSME4 KTN1 GLA SDE2 GZMA MXI1 POU3F1 ORC4 TRIM25 CSGALNACT2 PEX11G RPS6KA3 PLOD3 AK8 INPP5F ANGPTL4 MMACHC IL6ST WTIP FAM20C FAM120C SLC26A6 PEX16 MYRF TBL1X DOCK2 FAM110C CCR5 UBE2W TGIF1 TUSC3 HDAC7 MRI1 E4F1 GBP2 SPHK1 PALLD CKAP4 WDR13 ST7L MIA2 BAG3 TBXA2R TIAM1 IRF2BPL

Column: 439_2021_2397_MOESM16_ESM.xlsx-table-Unnamed_116
Caption: Supplementary file16 (XLSX 680 kb)
Genes (66): EFHC2 TUFT1 RINT1 GNAS CRYBB3 SLC14A2 CDK5RAP3 TCOF1 MKI67 PHF2 INO80 ZBTB33 REXO1 MSS51 ZEB1 FLNB IQGAP2 SLC38A8 IFIH1 GPSM2 SPNS3 GZMM USP24 MCM6 HELZ2 ABTB3 SEC16B PATJ NONO KIRREL2 FLNA L3MBTL3 ZC3H14 ATM IFNGR1 CD5 DNTT ACSS3 LY6D NIBAN1 STAT4 ADGRE5 CCNO MCM5 CDX1 RBMX PNPT1 TBC1D16 RBBP6 SIGLEC15 ATP10A XAF1 ETNPPL ZHX2 SLAMF1 JAKMIP1 KMO MPPE1 BTLA MRPL30 FHIP1B TAPT1 IL12RB2 SETDB2 TOP2A RYK

Column: 439_2021_2397_MOESM16_ESM.xlsx-table-Unnamed_120
Caption: Supplementary file16 (XLSX 680 kb)
Genes (71): CDKL1 XYLT1 PLCB2 FAM117B GSN ITGAD UFSP1 ARL2BP ADD1 TPCN1 CACNA1E IDS FLNA KIF1C PPP6R2 BMF IQSEC1 SELENOP ULK2 CIITA NDUFV3 ADAMTS10 PSTK PDE4A COQ8A SULF2 TMEM175 IYD RPS6KA2 VSIG8 CRAMP1 B3GNT8 SFXN3 C2CD2L LIPH MAP3K6 ITGAX PLBD1 KNDC1 TRPM2 NAAA HEATR6 NIBAN3 BCHE SERTAD4 GLCCI1 ACOT12 DAB2 RASGRP4 CSF1R TPRN SNX29 SHISA9 SNAPC5 ATP2A3 PLP2 TSC2 FN1 MAZ IQUB GNB1L DGKQ ALDH4A1 GPR146 HAVCR1 PPM1E ABCA3 ACSS1 SYNE1 ADGRE5 CPEB2

Column: 439_2021_2397_MOESM16_ESM.xlsx-table-Unnamed_124
Caption: Supplementary file16 (XLSX 680 kb)
Genes (58): ACAT1 NID1 WDHD1 SPNS2 ACY1 DFFA PUS7 ARAP3 LRRC14B CD177 CLEC1B KIF20B TRUB1 B3GNT8 KCNQ4 PCDH20 TCP11L2 LYRM4 P2RX3 PALM IFNGR1 ADAM22 SERPINB10 SERPINA11 TDP1 PDZD7 NGLY1 PAQR7 SERPINA7 GJB4 CYP27A1 KMO FLNA MYO9A GOT2 TCF3 GART SFXN3 SEZ6 RRP1B TDRD5 CENPI TBC1D31 ABHD15 POLR1B FOXO3 SELENOP VAV3 PHACTR2 SELPLG GABRR2 SERINC3 WDR41 SMPDL3A HACD4 SIGIRR KLHL40 ARNT2

Column: 439_2021_2397_MOESM16_ESM.xlsx-table-Unnamed_128
Caption: Supplementary file16 (XLSX 680 kb)
Genes (59): FAM3A SRPX2 ADAMTS7 CAMSAP1 ZBTB7C BRINP1 SEC24C SYTL5 TLR8 GPR151 PCDHB4 GNAT2 OLFM2 SIGLEC5 RFX6 SEC16B CLEC11A POMGNT2 MAPK4 ADAMTS20 SLC38A5 SLC34A1 ADARB2 LRRC2 CMKLR1 FBXO27 MTFMT SMPX TNS4 PRR18 BMP8A SYP FGF13 GCGR CER1 SPATA17 PFN4 PKHD1 CCT6B CYP7B1 GGCX CFAP65 LRRTM1 IL19 JAG2 FFAR1 CEP250 FGG SLC17A1 PLXNA2 ERMP1 KRTAP6-3 FOXD4 HRC HGD USH2A SLC25A41 ADCY2 HCRTR1

Column: 439_2021_2397_MOESM16_ESM.xlsx-table-Unnamed_132
Caption: Supplementary file16 (XLSX 680 kb)
Genes (62): TMEM158 MBD2 RNF217 PAM DNAH11 ZNF655 TAFA3 GANC TNFRSF18 NIFK AHNAK FCF1 CIMIP1 ETFBKMT C7orf57 SWAP70 PANX1 GBP4 BBOF1 SNED1 CCDC59 GABPB2 ATP6V1F FABP1 MYC IFI35 OTULIN SLC60A1 SMPDL3A GPR83 SERPINF1 DUSP16 GPRASP2 GFM2 FADS6 OMA1 ALPK2 GALR3 NT5E FBXO7 C4orf51 CD5 PHTF2 SSR1 EXOSC5 INTS12 HNRNPLL MRPL55 CAPSL ZNF608 AGA MAPKAPK3 PRG4 MAF SERAC1 LTAP1 CCER1 CCDC136 CD83 PROS1 LAMC1 AVEN

Column: 439_2021_2397_MOESM16_ESM.xlsx-table-Unnamed_136
Caption: Supplementary file16 (XLSX 680 kb)
Genes (60): MPPE1 SLC7A6OS AREG FABP3 KLF2 CHD3 ARMCX5 ZEB2 BAZ2B CHPT1 RMI1 CASP4 LRRC23 SLC26A2 SNAP47 EOMES NOL8 GEM CHD9 ADGRG1 RNF43 FOXO3 OFD1 DUSP1 PIGP MARCHF7 CD3G HERPUD2 ADRB2 TTC3 CRELD2 ZUP1 ARHGEF17 DDX60 DCP1B KIZ ANKRD24 DYNLT3 GAB3 AKAP9 RSF1 GLCCI1 ICA1L DNTTIP2 PGLYRP3 CEP95 LATS2 CARD6 TRIP11 ULK2 SERPINI1 IFIH1 PENK ARMCX3 CR2 CCNG1 FMO5 VGLL1 PGM2L1 MGST2

Column: 439_2021_2397_MOESM16_ESM.xlsx-table-Unnamed_140
Caption: Supplementary file16 (XLSX 680 kb)
Genes (82): HERC4 CRNKL1 KIF23 CTDSP1 TNFRSF1B RGS3 PTCH1 CMTM7 DCAF11 SH3KBP1 SMC4 HIVEP1 CHST15 ATP11B CD4 EPSTI1 FAM117B SMPDL3A AHNAK TRIM59 WDR36 CAPN15 LACTB NUDT9 IKBKE TOP2B OGDH QSER1 RAI1 CCR7 STAT4 CD160 SPATA13 ITM2A BCL2L11 LITAF IRGM ELF1 PRNP SPTBN1 PCMT1 TCF7 AP1G2 IFIT2 STAG2 NRIP1 IFT140 TNRC6A DGKZ STAMBPL1 CD83 PKP4 C1orf35 GBP6 SH2B1 OTULIN VAV3 HDAC7 TG NFAT5 TBL1X DNPEP XYLT2 IL10RB LSP1 CNTROB MRTFA PHLPP1 MGST2 CD52 TDRP RASAL1 VRK2 ZMIZ2 LAD1 IFIH1 TYK2 ADGRE5 ASAP1 TIMM17B ALDH3A2 IL7R

Column: 439_2021_2397_MOESM16_ESM.xlsx-table-Unnamed_144
Caption: Supplementary file16 (XLSX 680 kb)
Genes (74): ARRDC2 PDCD4 MMP9 TRIB2 GPAM SLC39A11 GIGYF2 ARMCX1 ETV5 ERCC4 TTC4 KRABD3 ADRM1 XPC RMP64 PHLDA1 COL18A1 GSTO1 CAD TUBGCP2 RFNG ESPL1 TOR2A WDR33 HDAC6 APMAP COL6A5 ECI2 TBX1 OTULIN RCAN3 POMT1 SSH1 GFER PFKFB1 TMEM131L CHD8 ANKRD16 SH3KBP1 EXOSC4 ANKRD50 PARP16 POFUT2 IKBIP CCDC91 VSIR COIL TBC1D10B KAZALD1 PDZRN4 SEC16B CASC3 DUS3L SLC16A7 FECH LURAP1L AP1G2 TYSND1 GRB7 RBM33 E4F1 PPFIA3 RPL28 EFR3A ALDH18A1 HELZ ATRNL1 MRTFB BSCL2 SFT2D3 PABPN1 ACP6 CAMK2G ANKMY2

Column: 439_2021_2397_MOESM16_ESM.xlsx-table-Unnamed_148
Caption: Supplementary file16 (XLSX 680 kb)
Genes (88): APBB1IP CEMIP2 TXNIP DPEP2 LRP1 CD109 CD36 ATP6AP2 CSGALNACT2 TGFBI CYBB ADAM28 SIRPG ADGRE5 PRCP TLR6 MITF CD40LG TBXAS1 ABCC3 ARRB2 TMBIM1 IL17RA STAB1 CSF1R SFXN3 ELF1 CD52 SLC9A6 C1orf162 ACP5 PPFIBP1 FIG4 GPC4 SMC4 PTPRJ RSPH3 MANBA CYBRD1 STAT4 PLBD1 GSTO1 AK5 UBXN11 JAML DNAAF4 TTYH2 SPPL2A NLRP3 ATP6AP1 G6PD LGALS3 IL13RA1 CD180 SPARC HDAC5 VSIR TBL1X PARP4 CD4 ERMAP ADA2 NCAM1 C5 PYGL NRCAM ID3 CALCOCO1 TMEM63A ARRDC2 DYNLT3 DRC2 TNFAIP2 IL36A MYO1E HAAO AHNAK FLNA FMNL1 HVCN1 STK26 PDE3B CSF3R UTRN CD3G CREG1 GSN SORBS3

Column: 439_2021_2397_MOESM16_ESM.xlsx-table-Unnamed_152
Caption: Supplementary file16 (XLSX 680 kb)
Genes (94): TMC2 ZDHHC15 LIPI ACOT12 RTN4RL1 SPTBN2 HRH1 KIF4A KCNJ15 VAT1L ARHGEF37 ALX1 PLIN5 TLR5 FAM151A ZYG11A P2RY4 FREM2 BPIFB2 ADRA1A DNAH17 STEAP2 MEP1B CDH18 CAPN8 TRPC5 SDK1 CYP4A11 PDILT PPM1E CCNB3 GSDMC GSTA5 DMRT3 LRP2 RBP3 JPH3 KIF23 SLITRK5 NOS1 LIPT2 MPP1 SLC25A12 UBASH3A PRM3 TENM2 GPR174 MCHR1 COBL SH3RF3 CEP128 MDH1B TTC22 OPN1LW SEL1L3 DTNA BUB1B TACR2 LAMC3 KCNQ4 CDT1 CFAP70 PABPC5 ABCA12 RIBC2 BLOC1S3 SCNN1G GGT6 NECAB2 PCDHB6 FBXL13 KLK11 NTMT2 DCLRE1C RASGRP4 C6orf118 DPCD IFITM10 RNF182 CYLC2 ADAD2 IKZF1 PAMR1 LACTBL1 MPZL3 PLBD1 HCN1 MIS18BP1 ZNF750 ACCSL PLA2G4E HSPBAP1 VSX1 SACK1G

Column: 439_2021_2397_MOESM16_ESM.xlsx-table-Unnamed_156
Caption: Supplementary file16 (XLSX 680 kb)
Genes (79): ZNF518B CHRNB1 MANBA TNS1 UGGT1 UTRN ABCA2 IFI44 TRPC6 INSR DHX58 CEP68 SELENOP ADAR ANKRD6 SUOX DSP SMG6 SELENON PLCB4 SPATA1 CNTLN CELSR1 FLNA SLC10A3 FYCO1 CDKN1B NUP210 PLEK F5 DDX4 PTPN22 RNASEL CYLC2 FAM13B PERP ATF7IP EP300 NHSL2 AIM2 HOXA4 PHF8 SLC24A3 CHD3 PCMTD1 TRIO HELZ2 ADGRD1 OSBPL9 NME4 ANKRD50 KLHL28 THBS3 EID2 ARMCX2 SLC4A2 PPT1 ATP10D CHD9 TAGAP PNPLA7 C2CD3 IL10RB TOP3A DMXL2 RTP4 CEP164 PTPRCAP FZD6 FLII CHST15 TMCC2 ZNF600 TRIM5 RIPOR2 TP53BP2 IKZF1 DOCK8 EIF2AK4

Column: 439_2021_2397_MOESM16_ESM.xlsx-table-Unnamed_160
Caption: Supplementary file16 (XLSX 680 kb)
Genes (82): STARD9 TMX4 IFIH1 TMEM87B FGD4 USP18 ATP8B4 ODF1 DCLK3 ERAL1 HEXIM2 IQGAP3 POFUT3 AASDH PTGDR VDR TIAM1 SHPRH FBRSL1 SIPA1L3 URI1 HCFC1 ZCCHC18 THSD7A HSDL1 NCOA6 SLCO2A1 C8orf48 IKBKE ATP10B TSPOAP1 MTHFD1L PEX16 SLC16A9 COL6A5 ZC3H6 PIGM ADAM19 LMO2 ZNF473 ATP11C ZWINT TRAPPC10 RFX1 KLHL10 ASH1L CHM SAMD9L MCM9 CEP85 SHLD1 QRICH1 GORASP1 PWP1 RMND5B TCTN3 RHBDF2 PARP14 MLH1 RPP40 NRDE2 ESS2 SHMT1 ANKRD12 SFT2D3 GLCE CYBB STK36 UBA6 LYST MTNAP1 GRIA3 SLC15A3 LACC1 THUMPD2 ZC3H4 USP34 CKAP4 GRWD1 SLFN13 OR52A1 HYAL2

Column: 439_2021_2397_MOESM16_ESM.xlsx-table-Unnamed_164
Caption: Supplementary file16 (XLSX 680 kb)
Genes (82): CD180 NQO1 OLFML2B BLVRB SFXN3 MRC1 PI4K2A CAMSAP1 RPN2 STAB1 HSP90B1 TP53BP2 SLC16A3 CLEC11A ANPEP EMP1 DNTTIP2 MAPKAPK2 IFITM2 NISCH AKAP1 FLRT2 MYO7A IFI44 LTBP2 CSF1R LGALS3 SH3BP5 SELENOP CD99 PLTP ALCAM DLST MPRIP TNFRSF1B PLP2 TNFRSF11A AHNAK RPS6KA2 PPIF ID3 DGKA SQSTM1 RPN1 ACP5 DAB2 PNP NID1 PDIA6 SLC7A11 P2RX4 IL7R EIF3B SLC7A8 IFIT2 PLEKHO2 HTRA1 DNASE1L1 PLIN2 VSIG4 NCOR2 TIMP1 CD300C DNMBP ADAM19 SGSH PPP1R15A NOTCH3 SLC16A7 FARP1 SLC3A2 DOCK10 SERTAD2 AKR1C3 KANK1 TGFBI STX2 ARRB2 HEG1 MAP4K4 PLEC BCAP31

Column: 439_2021_2397_MOESM16_ESM.xlsx-table-Unnamed_168
Caption: Supplementary file16 (XLSX 680 kb)
Genes (54): ANKMY2 TRMT1 TRIB2 EEF2K MYO1G KLF8 PTPN22 CYP20A1 STRIP2 CRACR2A GRIA3 MFSD1 AFDN BAIAP3 ABCB8 IL12RB2 CDH18 RPS6KA1 ART4 CD226 FGD3 SRPK1 PAQR7 ADAMTS10 ANO10 DPM2 S1PR4 IFNGR2 TMTC4 SH3BP5 UTRN SCAPER LCP1 MYO1F NIN INPP5F UBASH3A SNAP47 HEXB P2RX4 GBP2 DSE PYHIN1 CARD6 FLNA RIPOR2 IL7R CD48 GIMAP6 NIPAL1 SLFN5 USP24 NDUFA10 DTX1

Column: 439_2021_2397_MOESM16_ESM.xlsx-table-Unnamed_172
Caption: Supplementary file16 (XLSX 680 kb)
Genes (84): TMC5 RASSF10 C6 MICALL2 RPP30 KLHL32 CRISPLD2 LMOD3 ADAMTS9 ADCY1 FRRS1L ARNT2 TLR5 TULP4 ZNF8 FHAD1 MED13 COG7 EFCAB12 SRMS BCLAF3 CHD6 ACP1 UNC5C SDSL SLC26A8 MYCBP2 NEIL3 CR1L ALDH1A2 FBXO41 PREX2 RYR3 TAF4B UFSP1 URI1 RAB3GAP1 STAG2 SCAPER FBXO8 PIGA STEAP3 TXNDC9 BCAM MKKS RIOK1 HOXB3 SLC35E4 STARD6 LNX1 NOS1 PTGR3 DOCK4 SPRR3 VGLL1 FANCB SFRP4 AAK1 SUCO MCCC1 OR51E1 PXDC1 IFT88 AKAP9 SRP14 CWF19L2 OTC NRG2 DNMT3B NIPBL ELP4 VKORC1L1 PEAR1 SWT1 UPK2 LONRF2 BDNF FRY CFAP97 AGTPBP1 CHRAC1 ERICH3 AOC1 SNW1

Column: 439_2021_2397_MOESM16_ESM.xlsx-table-Unnamed_176
Caption: Supplementary file16 (XLSX 680 kb)
Genes (84): DOC2A POGLUT3 SLCO2B1 ABCC10 CIB3 SLC24A4 MYO1E PINK1 DMXL1 PACC1 IRS4 DCST1 LACTB TMEM247 HMX1 SON ACP5 MICAL1 SPATA18 IL17RE ITGB7 RPS6KA2 DLG3 HOXA7 SLITRK1 DHX58 ACE2 AMZ1 DDX42 MAP3K10 PDLIM5 ZC3HAV1 PFKFB4 CD200 TPSG1 ARHGEF16 MCUR1 KIF13A MISP CD22 MPHOSPH6 RNF19B PAX4 FGL1 MMGT1 KLK7 FIBCD1 LARGE2 C8G HOOK1 BHMT2 OR51E1 ACP1 CFAP47 MYT1L HEXB CSAD DENND10 DENND2A CFAP57 CLIC6 ZNF532 TBC1D25 ZNF616 CCSER1 ODF2L AGL NKRF L1TD1 GALNT6 B3GNT3 TAF11 SYT16 MTMR1 GIPC2 DNAAF8 SEC24C MCTP2 TNFAIP2 BRSK2 KRT27 SNX32 GPT MAP6

Column: 439_2021_2397_MOESM16_ESM.xlsx-table-Unnamed_180
Caption: Supplementary file16 (XLSX 680 kb)
Genes (74): RSPO2 SLC2A4 TRIO ARHGAP29 USP37 CCNO ALDH18A1 PHF14 SEMA4C WDR59 SUSD1 PDZD4 FILIP1L ACTN2 GFRA1 CD5 SEMA4G PIK3CG CD200 WDR33 ANKRD27 ARAP2 P2RX7 SPATS2 SH3KBP1 L3MBTL3 RAPGEF6 CHD3 SH3BP5 CMYA5 HDAC5 ITGB6 MYO1F KLHL25 HIVEP3 GPR146 BLTP3B VAV3 CHL1 PPP1R13B RBL2 PHLPP1 FMNL3 KLHL40 CYBRD1 BTLA CD163L1 RPS6KA1 ANK1 IQGAP2 TMEM63A CD6 ACOT4 IFNGR1 RNF213 CCDC141 JAKMIP1 GPR25 CHD7 XYLT2 PWWP3B JMJD1C PER1 CDKAL1 GSN HSD17B3 CLIP1 KTN1 ADSS1 CRACR2A RPGRIP1L KMO PPM1E ZSCAN20

Column: 439_2021_2397_MOESM16_ESM.xlsx-table-Unnamed_184
Caption: Supplementary file16 (XLSX 680 kb)
Genes (81): KDM7A LYST ERI2 INSR AAK1 GPR146 FRY PXDC1 CEP97 CD200 OSBP SH3PXD2A ADAM19 AFF3 IL27RA B3GLCT CDC42BPG PRKAG2 SSPN MFSD6 ANO6 SBF2 PYGL ADD1 LRRC8C TXNIP SEC16B CRYBG3 ZNF467 TNS3 PGAP1 SNAPC5 RNF144A CSF2RA PJA2 PDE4DIP LPIN1 SMPDL3A MAGEE1 NCOA6 ZNF354C BCL6 ALCAM ABCA3 QTMAN ATRNL1 ARHGAP6 MEGF9 CD83 NLRC3 VOPP1 AHNAK PSD3 PEAR1 DNASE1L1 SMARCA1 NID1 UVSSA PTGER4 HEXB DNAAF9 SLAMF1 SNX14 SPNS2 MMGT1 L1CAM TAF9B CKAP4 CNNM3 NARF TCP11L2 ATXN2 TNRC6C RTN3 MSH6 VCF1 UNC5CL SP8 ZNF287 TSHZ1 MICAL1

Column: 439_2021_2397_MOESM16_ESM.xlsx-table-Unnamed_188
Caption: Supplementary file16 (XLSX 680 kb)
Genes (74): SLFN13 MAP7 ZCCHC2 ABHD17C CCDC38 SDE2 CLRN3 ODC1 MYRIP CX3CL1 URB1 NOP56 AXL SBDS IFT57 TASOR2 FBRS CASS4 YIF1B CRELD2 MAP4 ADAM23 AGRN CASP7 PARP9 ZNF81 EML4 TJAP1 CALHM6 SERINC2 RXYLT1 GAL3ST1 ACBD3 MMP13 ZMIZ2 TNFAIP2 RANBP2 LSS HVCN1 RIOK2 TJP2 ASAP1 FNDC3A DTX4 URB2 PLEKHO2 TAF4B COL27A1 METTL2B THSD7A SLC12A4 LTF TLR5 PRDM2 AGGF1 ZNF598 PHF6 LRP8 AEN EXOSC3 B3GALT6 FILIP1L KRT82 DOT1L AARD MSN LAD1 DDX18 PXDC1 RMDN3 CSF2 SERTAD1 FMNL2 TGFB1

Column: 439_2021_2397_MOESM16_ESM.xlsx-table-Unnamed_192
Caption: Supplementary file16 (XLSX 680 kb)
Genes (71): HVCN1 MYO9B ZSWIM4 SYTL4 CGAS DYNLT5 TBC1D2B RPAP2 LRRK1 FUNDC1 HEXA MUC5B DYRK3 SLFN13 USP45 WDR33 SCRN3 IFIT2 POSTN ACP2 ARSB MRPS21 JCAD TXK EXOC1 NLRC5 GPR152 SLC28A2 KDM6A PFKFB4 ASXL2 ERCC6L2 PIK3AP1 SGSH GYG1 SOX5 CD3G IFIH1 PTGER4 SYNE2 MTMR4 GALNT15 TRDMT1 MAPKBP1 LYRM2 SLC10A3 DRC1 AFF2 GRIN3A HELB SIPA1L2 KLHL35 CASP8 ADGRE5 TBCE MYADML2 SPRTN ACYP1 BRCA2 UST AQP9 ISG15 PDIA2 SH3KBP1 SUCO ERCC5 DAP3 FHIP2B SLC35A3 QRSL1 WDR59

Column: 439_2021_2397_MOESM16_ESM.xlsx-table-Unnamed_196
Caption: Supplementary file16 (XLSX 680 kb)
Genes (56): KRT79 SLC7A11 NEFH CRMP1 A1BG TSNAXIP1 SLCO4A1 RASSF6 GJD3 STX11 CMYA5 CUBN EPHA5 BHLHA9 HPSE SCIN AHNAK REPIN1 RNF43 NANOS1 RALBP1 GALNT9 CACNA2D3 CCDC30 HTR6 SACK1C LAMA3 PCLO TTN SOSTDC1 NPAS2 HMGA2 CD33 FGF13 TEX15 HSP90B1 SDCBP2 TNP2 IL25 PLIN3 WDR17 CALHM6 CD52 LPP PTN VSIG10L NT5E TUSC1 CRPPA MAFA SMPDL3B MAPK13 KCNK10 FZD6 FANK1 UNC45B

Column: 439_2021_2397_MOESM16_ESM.xlsx-table-Unnamed_200
Caption: Supplementary file16 (XLSX 680 kb)
Genes (75): CXCR3 LRIG1 DNTTIP2 CD83 ZZZ3 ZIC5 USP1 GALNT9 NAV3 CHST2 SMC4 PHLPP1 MYO10 SERTAD4 CX3CL1 MTUS1 ARHGEF28 JPH2 ADGRD1 TRDN SOAT2 TSPOAP1 DCLK2 HCN4 HAUS6 DTX4 KIF6 ID4 RHBDD3 TXK RTP4 ICE1 PCARE HEPACAM PTGER2 UBE2L6 USP11 CADM1 LMTK3 GBP6 PHGR1 SOX11 PRSS41 SLIT1 SEMA6D USP18 PWWP2A SP110 CDC14A BTLA NT5E PALD1 DBN1 NPSR1 SH3KBP1 SLC14A1 FRYL ABTB2 OTOF MICAL3 DHTKD1 PPFIBP2 CLSTN2 CD3G GSAP RNF222 SVEP1 JSRP1 PLXNA3 VPS13A SUSD2 PTPRQ IRX3 USP28 ABTB3

Column: 439_2021_2397_MOESM16_ESM.xlsx-table-Unnamed_204
Caption: Supplementary file16 (XLSX 680 kb)
Genes (54): SYNE1 RNF43 PMEPA1 LMO7 GPR176 C3AR1 PPFIBP1 CD8B VEGFA AHNAK MRGPRE RTL3 SERTAD2 SKAP1 SLC35B2 GZMB PLCD3 ITM2A LAG3 MFHAS1 MOCOS TMC3 CLEC4D LPAR2 IFT140 LIPG NT5E CYP11A1 CTLA4 CD40LG DMRTA1 SFXN3 CXCR3 ADAMTS14 IL2RB CSF3R PAK6 MIB2 HEATR5A STK40 GLA GPR25 NCOR2 STX11 FAM110A CYP2S1 FABP1 IL12RB2 GPR84 ADGRG5 DAPL1 TTYH2 EOMES MMP9

Column: 439_2021_2397_MOESM16_ESM.xlsx-table-Unnamed_208
Caption: Supplementary file16 (XLSX 680 kb)
Genes (72): ATXN2 BCL2L11 CYP1B1 ANKZF1 DNTT CNTRL MAGEL2 NDP KHK CYP11A1 DUSP1 PHLDA1 COL5A2 IRS2 TOP2B PTK2B SPECC1 NEK4 FAAP20 NAP1L2 PLD2 MYT1L RCAN1 MAF SAA2 BMP2K GLDC AHNAK COL1A2 MAGEB4 LAMB2 TGIF1 FLNB TMEM176B TGFBI ADGRG3 DNASE1L1 PTCH2 FBLN2 MAP6 UGDH REST SPDEF NR0B1 MIA2 NAA38 TSEN15 PPARGC1A FNBP4 DEGS2 CD36 CASP4 DCX OSER1 SELENBP1 ROBO3 ADPGK ATP5IF1 FCHO1 DHX36 KDM3A MYO5A ALCAM B4GALT6 GFAP ADGRG1 EVX1 HS1BP3 MYO10 HK1 CRYBG1 SLC16A1

Column: 439_2021_2397_MOESM16_ESM.xlsx-table-Unnamed_212
Caption: Supplementary file16 (XLSX 680 kb)
Genes (290): LCP1 ACAP1 ADD1 ITGA1 TAGAP JUND PSD4 ZC3HAV1 DEK WNK1 ARHGDIB IL32 NKTR CEP85L SACS SH3KBP1 SON APBB1IP SEPTIN6 STAT4 HCLS1 SKAP1 TOR1AIP1 PHF20 PRRC2C PRKDC BIN2 RAPGEF6 ARAP2 TMC6 WAS SLC16A7 NFATC2 ZNF609 SH3BP1 MECP2 SH2D2A SNRNP200 PTBP3 RIN3 CNTRL NIN SF1 ARHGAP30 TCF7 UTRN SELPLG LSS PSTPIP1 TLN1 ADAR SH2B3 PCM1 AKNA CD160 TGFBR1 REST RFLNB KMT2E CCR5 CHST12 DOCK10 CD101 TRIB2 RPS6KA3 TSPYL2 GNLY PVRIG SIRPG C21orf91 GSE1 RESF1 PREX1 MS4A2 GZMA RBL2 ARHGDIA TBC1D10C SEPTIN9 TXNIP CD4 ARHGAP45 TOP2B SAMD9L GLCCI1 LRRFIP1 NMUR1 CSRNP1 SRPRA PHTF2 ST3GAL5 MSN ARL2BP GZMB OXNAD1 ICAM3 GNAS IKZF1 IFITM2 PTPN7 MYO5A TPSB2 PTPRCAP PRF1 CPA3 ELF1 IFI16 FLNA ARHGAP25 ITGB7 UCP2 TSC22D3 MACF1 NUCLEOLIN ATP2B4 NENF SSBP4 MEA1 ATP2A3 CD52 SIGIRR TBC1D2B UBASH3B BTN3A1 PLCB2 MBD2 C12orf57 ITGA4 SSH1 ADGRE5 HERC1 ZFP36L2 PTK2B TACC1 SYTL3 IL7R TBCC CD3G ZNF292 ITM2A INSIG1 FURIN DNMT1 GYG1 JAML RALGDS RPL28 USP20 GNPTAB DOCK8 DUSP1 CTSC HMGN1 UNC13D RNASEH2B YME1L1 ADAM8 SEMA4D PTGER2 MAPK1 PPP6R1 MYO1G PPP1R15A PDCD4 AAK1 IL2RB MSH3 PGC KMT2A BPTF ARID1A AKAP13 IL16 ZNF655 LDLR SH2D3C SLC44A2 EIF3F ASXL2 INPP4A CD44 ARRB2 GZMM TNRC6C LAPTM5 MYO9B OGA TMIGD2 PBXIP1 TNFRSF18 ATP6AP2 ZNF217 TMEM245 CD8B CHSY1 GIMAP6 SLAMF7 LSP1 PLEK NOP53 ITM2C SMURF2 INPP5D SAMD9 TNRC6B CARD8 TGOLN2 SBNO1 OGT DOCK11 NUP210 RNF149 USP47 QRICH1 CD6 ATM AOAH SEPTIN1 TNK2 SUN2 PDE4D SIPA1 SLFN5 IDS ESYT2 APOBR PRDM2 KAT6A GIMAP4 MYO1F MYCBP2 PLP2 SYNE2 LITAF FMNL1 DENND1C SRSF5 CHD3 GIMAP2 TYK2 SYNE1 ATF7IP LPIN1 ZBTB4 MYH9 ARHGAP4 CD5 TYROBP HIC1 ANKRD13D VEGFB SP110 RAB3GAP2 NBEAL2 DOCK2 NUCB2 PTPN22 DDX5 RASAL3 ARHGEF6 SLA2 KCNAB2 SETX TRIM22 NLRC5 FXYD5 AUTS2 ITSN2 SASH3 HSP90AA1 NLRC3 IL10RA CXCR3 ITGAE TSEN54 CMTM7 CD48 ITGAL PGK1 HELZ KLRB1 PRPF38B PPT1 ABCB1 RPL29 TMC8 ANKRD12 PTGER4 HEG1 SMARCA2

Column: 439_2021_2397_MOESM16_ESM.xlsx-table-Unnamed_216
Caption: Supplementary file16 (XLSX 680 kb)
Genes (165): SLC9D1 PRKAG2 TMEM151A SUSD1 ADCYAP1 MAP4 PPARGC1A SLC41A3 CALY NACC2 ARHGAP22 L1CAM COX5A PFKP THSD7B TIMM17A HYAL3 MAP7D2 PLCL1 ANKRD29 SLC25A5 INSIG1 FANK1 LINGO2 TUSC3 ITGA4 PEG3 NDUFA11 FKBP9 BCAR3 PCSK1 ACSL4 NQO1 AGPAT2 CACNA2D3 DEGS2 VAT1L THSD7A THAP4 CNTNAP2 RCAN1 LHX3 UBASH3B CCDC88C IZUMO4 CHGB TNFRSF11A FBLN2 PKP2 BEX2 PLD1 BNIP3 KLHL13 STPG1 GNAL ADRA2C ITM2C CHST2 TMEM229A NCOA7 DMRTA2 CCDC85A EBP MAST4 ANGPT1 MAP1A NAP1L5 SEZ6L AGTR1 PARD3 PPL PLCB4 PTPRU NIPSNAP3A CDKN1A SLC60A1 TMEM130 B3GNT4 PCSK1N SIRAL2 AIM2 GSG1L FCER1A ATP13A2 CDH18 CAPN8 COL6A1 ADAMTS2 RASSF6 COL18A1 STS NAA38 EGFLAM STK32C OAF PCMT1 CAPN1 SEZ6L2 ACKR1 CLEC2L WFIKKN2 SCARA3 RGMA SYP RSPO2 HHATL SPINK5 PERP ENTPD3 EPHA8 AHNAK CPE MYH14 TSPO NPTXR CYP3A5 ATP5IF1 ERICH5 MXRA5 CRACR2B GFRA2 PTPRN BCAP31 GPR153 ACHE GUK1 FSTL5 CLSTN2 C7 ZIC5 RELN CCDC13 PIDD1 FRMPD1 VSTM4 ABLIM1 ADAM12 ATF5 TM7SF2 CASZ1 ATP6AP1 PRAF2 HK1 GALR2 ECEL1 PYGB ITGA11 AKAP1 MAB21L1 NEFH DMRT3 CDH4 KIAA1217 FSTL4 VEGFB PKP1 PTPRN2 SDSL CYB5R3 ADARB1 NELL1 HS6ST2 DNER HSPB2 PRPH

Column: 439_2021_2397_MOESM16_ESM.xlsx-table-Unnamed_220
Caption: Supplementary file16 (XLSX 680 kb)
Genes (174): CDC25C GLIS3 ATXN1 PDE11A NKAIN4 IGFBP2 GPM6B TSPAN18 GPRC5C SPAG17 COL23A1 BRCA1 PREX1 TTC29 TWIST1 AHNAK DACH1 NEK11 HYDIN SERTAD4 ITPKB C6orf118 LRRN2 CFAP77 SCN1A ID4 IRS1 FLNC SCD ITPRID2 FLVCR2 ZFP36L2 FAT1 TENM4 PSD3 WNT8B ECEL1 KCNN3 PARD3B ADGRV1 HEPACAM CRB2 TMEM132C EEPD1 FJX1 PBXIP1 BMP7 HEATR5A TBC1D32 COL21A1 CELSR1 DNAH6 DMRTA2 SHROOM3 PLTP SOX5 B3GNT5 TEKT1 NACC2 FAT3 AASS PTK2B DRC11 C8orf34 PLEKHA5 WFS1 DYNLT5 LRP8 PPIL6 YBX3 LTBP1 FSTL5 IGSF1 SPAG1 ARMC3 ZC3H12C CDON FRMPD2 CCDC146 BCAN PRTG NPNT VWA3A COL4A5 SPAG6 PXDC1 B3GLCT BLVRB WSCD1 MAML2 CTDSP1 RNF182 COL18A1 DSG2 FAT2 LHX3 RSPO2 NEBL NES TRIM9 DRC9 TRABD2A FRZB CCDC17 RPGR NPR3 CCDC181 CFAP44 FZD1 NFATC2 SLIT1 PDE3A LRRIQ1 EPHB4 RFTN2 CFAP210 GABPB2 PTPRO OPHN1 DNAH7 CFAP90 TRIM59 WEE1 EFHC2 VIT FREM2 NOTCH2 SOX21 LRRC37A3 SULF2 GPC4 TMPRSS5 FZD6 PLIN3 RCN1 LAMB2 NOTCH1 REST BMP6 TENM3 ZBBX CEP126 EVI5 TSHR LIPG CEMIP2 RAI14 STON1 ELN CCDC39 SLC16A9 PDLIM5 ACSS1 AFF1 CD44 ARX RGMA IGDCC4 DCDC1 ID3 ARHGAP5 STON2 GDPD2 NCKAP5 LRRC17 DTX4 FNDC1 MLF1 MOK VSTM4 ODAD3 CSPG5 KIAA1549L ZNF474

Column: 439_2021_2397_MOESM16_ESM.xlsx-table-Unnamed_224
Caption: Supplementary file16 (XLSX 680 kb)
Genes (182): PLEKHA6 GSE1 SEC31B ANKIB1 HOOK1 FMN2 IGFBPL1 TLCD3B UNC13A ZC3H12C RYR2 BEND4 KLHL35 LMTK1 IRF2BPL SPEG APC2 TOX3 ADARB2 SRRM4 CXADR PHYHIPL SH3BP5 NRXN1 THSD7A FNDC9 LMOD3 ASIC1 ZNF283 CEP126 SCN3A MUC19 ZNF793 CDH4 KSR2 MYT1L ZFHX4 TENM2 NPTXR ARFGEF3 TMEM132B HBB PCDH9 MAP3K9 APC DSCAM AMPH ATOSA AFF2 BSN DOT1L RIMS1 TAOK3 FABP3 HIVEP3 CSRNP3 LRCH2 MAP7D2 DACT1 USH2A CCDC85A PLXNA3 EPHA3 SCD5 ANKS1B SLC16A9 SYTL2 TENM1 SOX1 C1orf35 PTPRN2 ANK3 FSD2 INA PAK3 DNER MFSD6 TRIM36 NLN MTUS2 SLC9A6 PAPPA2 RIPOR2 TSPYL4 ZHX1 ZNF117 TSPOAP1 MAP1B USP27X HS3ST4 SLITRK4 ASIC4 GAD2 CNGB1 TMEM121B PAPPA LONRF2 EPB41 SOX11 GNPTAB PTPRO NBEA GATA2 RNF112 MICU3 SYBU BHLHE22 CACNA1G DLG3 LPIN1 PLXNA2 PPP2R3A TCERG1 PDZD7 L1CAM TCERG1L AMER2 SHANK2 GABRG2 AMER3 NAP1L3 NFASC SERTAD4 KCNMA1 PDE11A KIRREL3 DMTN SMPD3 NREP NRXN3 IRX2 OSBPL6 NCAM1 HERC1 CASKIN1 PEG3 NELL1 GRIP2 AJAP1 CASZ1 MMP24 RAPGEF5 NRXN2 PRSS12 POU2F1 PBX3 FAM117B ADGRB3 AKAP1 PLXNA4 KALRN RIMS2 ZFHX2 STK32B CTSC ZFHX3 PCDH11X ASXL3 PCDH7 MCF2 PLXNC1 ANK2 CDH13 PGM2L1 SLITRK1 PAK5 MAP6 SEZ6L2 NKX2-2 ZNF195 SOX4 ABLIM3 CPEB2 SRRM3 DCX AUTS2 CRMP1 LMTK3 CNTNAP2 IGBP1 FRY ST8SIA3
